Source: Rummagene, which extracts columns of genes from supplementary tables. Genes are given as human symbols even where the study used another organism, and not in the table's order.

Genes (6): KRAS, BRAF, EGFR, RET, NTRK3, ALK
Column: tlcr-14-11-4906.nxml-Table_1-SNVs

Genes (5): ERBB2, BCR, ALK, NOTCH1, EGFR
Column: tlcr-14-11-4906.nxml-Table_3-Gene

Paper: PMC12683417
